Gene lists read by software from the paper's tables and supplementary files (Rummagene). Names were converted to human gene symbols, whatever the organism studied; row order is not kept.

Genes (6): C11orf87, CACNB2, GRAMD1B, MMP16, SATB2, TSNARE1
Column: AJMG-168-392.nxml--Unnamed_5
Caption: one phenotypic outcome in the ASPIS, with SZ risk allele predicting weaker performance (Table **IV**)  PGC‐SZ Genome‐Wide Significant SNPs Nominally Associated With Multiple ASPIS PhenotypesGenes in regionC11orf87CD46, CR1L, CD34SATB2MMP16TSNARE1CACNB2GRAMD1BPRKD1, MIR548AI

Paper: PMC5008149
